Paper: PMC13602842
Gene lists read by software from the paper's tables and supplementary files (Rummagene). Names were converted to human gene symbols, whatever the organism studied; row order is not kept.

Column: v1.xml-Table_II-Gene
Genes (10): ACOX1, TNF, PCK2, G6PC1, AKT1, INSR, SLC2A4, IRS2, FAS, IL18
